Paper: PMC5986604
Gene lists read by software from the paper's tables and supplementary files (Rummagene). Names were converted to human gene symbols, whatever the organism studied; row order is not kept.

Column: v1.xml-Table_2-Marker_Name
Genes (8): MSLN, LCN2, WFDC2, SLPI, MUC16, SPP1, IL6, IL1RN
